Gene lists read by software from the paper's tables and supplementary files (Rummagene). Names were converted to human gene symbols, whatever the organism studied; row order is not kept.

Genes (7): CCL2 CCL3 CXCL1 CXCL2 F2 IL6 OCA2
Column: medscimonit-24-6795.nxml--Unnamed_0
Caption: As shown in **Table 3**  Tumor inflammatory factors in PTC and TA patients (χ±SDs, pg/ml)BRAFV600EIL-1βF/χ2PIL-6TNF-αTGF-βCXCL1CXCL2CCL2CCL3

Paper: PMC6180901
